Paper: PMC10258718
Gene lists read by software from the paper's tables and supplementary files (Rummagene). Names were converted to human gene symbols, whatever the organism studied; row order is not kept.

Column: 00662-2022.SUPPLEMENT.xlsx-2_TPP-30_Gene_set-SYMBOL
Genes (269): ACSL4 ADCK1 ADCK2 AGK ALDH3A2 ALMS1 AMPD3 ANXA7 AP2S1 ARHGAP17 ARL2 ARL2BP ARL5B ARRDC3 ASCL2 ATP13A3 ATP6V1D AZI2 BIVM BMP6 BST1 BTN2A1 BZW1 CACNB3 CASP5 CATSPER1 CCDC127 CCL20 CCNT2 CDC14A CDK2 CEBPA CEP135 CEP170 CEP350 CES3 CHKA CISH CLDND1 CLEC12A COG7 CSF2 CSF3 CXCL1 CXCL16 CXCL6 CXCL8 CXCR5 CYB5R3 CYP3A5 DCTN6 DHRS7 DHRS9 DIDO1 DNER EBF1 EHD1 EIF3K ELL2 ENTPD4 EREG ERICH1 EYA3 F11R FAM174A FAM78A FBXO30 FEM1A FERMT2 FHIP1B FJX1 FNTA FPR2 GALK1 GALNT6 GCLM GFPT2 GJB2 GK5 GOLM2 GPR132 GUSB H2AC6 H2BC12 HAGHL HAVCR2 HCFC1R1 HCST HDDC3 HECA HEY1 HIF1A HIPK2 HMGCL IL1A IL23A IL24 IL6 IMMT ING3 ING5 IRF8 ITGAV ITGB8 IVD JARID2 JMJD6 KATNB1 KRAS LAMC1 LDHD LDLRAD3 LEPROTL1 LIN54 LIN7B LOXL3 LRIG1 LRRC14 LSS MAMLD1 MAN1B1 MAP3K4 MAP4K4 MAPKAPK2 MBTPS1 MCCC1 MED13 MET MFAP3 MLLT6 MMP1 MMP10 MN1 MTA3 MTO1 MXD1 NAB1 NAMPT NBAS NBEAL2 NCF2 NCSTN NDUFS3 NEU4 NF1 NFATC3 NFKBIA NHLRC3 NLK NR1D2 NT5E NUDT18 OSM PANX2 PCM1 PDE4B PDE4D PDE8A PFKFB3 PGGT1B PGM5 PHF20L1 PIAS3 PID1 PIGA PIGT PIGV PNPLA8 PNPO PNRC1 PPBP PPFIA1 PPIF PPM1M PPP1R15A PPP1R15B PPP3CB PRAM1 PRNP PSPC1 PTGER2 PTGS2 PUS3 RALGAPA1 RCN2 REL RFX1 RNF10 RNF145 RNF181 RNF20 RPL39L RPS6KA1 RPUSD3 SAMSN1 SAP30 SAR1A SEMA3A SEMA6B SEPHS2 SERPINB9 SETDB2 SF3A1 SIGLEC5 SIL1 SIRT5 SLC10A3 SLC16A10 SLC16A6 SLC36A4 SLC38A9 SLC44A1 SLC7A8 SLC9D1 SMOX SNTA1 SPATA20 SPEN SPIRE1 SPRED2 SPRY1 SPTY2D1 SRGAP2 SSBP4 ST3GAL1 STAT4 SUCLG1 TAF10 TBK1 TCHH TEX264 TFPI TFPI2 TIMP2 TJP2 TLR2 TM4SF1 TMC6 TMEM101 TMEM168 TNF TNFAIP8 TNIP3 TOM1 TOMM40L TRAM2 TRAPPC2 TRIP10 TRIT1 TSPAN7 TTC23 TWSG1 UBB UBE2Q1 UBR1 USP12 VEGFA VPS45 WTAP XBP1 ZBTB2 ZFAND5 ZFP82 ZFX ZFY ZNF22 ZNF232 ZNF28 ZNF649

Column: 00662-2022.SUPPLEMENT.xlsx-3_M1-8_Gene_set-SYMBOL
Genes (83): AATF ADAR AIM2 ALPK1 ANKRD22 APOBEC3A APOL2 APOL3 APOL6 BATF2 BTN3A1 BTN3A2 BTN3A3 CFB CLDN7 CXCL10 CXCL11 CXCL9 DCAF6 DYNLT1 ELF4 ETV7 GBP1 GBP2 GBP4 GBP5 HAPLN3 HLA-A HLA-B HLA-C HLA-E HLA-F HLA-G IL27 ITGAL JAK2 LRRCC1 MDK MFAP1 MIA3 MOV10 MR1 NFIX NLRC5 NMI NUP50 OAT OSCAR PARP14 PAXIP1 PLAAT4 PLEKHA7 PML PRPF3 PSMB10 PSMB8 PSMB9 RBCK1 SERPING1 SERPINI1 SLAMF7 SLC15A4 SLC6A12 SP100 SP140 STAT2 TAP1 TAP2 TIFA TM9SF2 TM9SF3 TMEM140 TNFSF10 TRAFD1 TUT1 UBD UBE2L6 USP9X VAMP5 VPS36 WARS1 ZDHHC8 ZNF668
